Paper: PMC13195097
Gene lists read by software from the paper's tables and supplementary files (Rummagene). Names were converted to human gene symbols, whatever the organism studied; row order is not kept.

Column: 41467_2026_70657_MOESM10_ESM.xlsx-Figure2-Unnamed_10
Genes (919): ABCD3, ABHD11, ABHD3, ABHD5, ABTB3, ACAA1, ACBD3, ADA, ADAMTSL4, ADGRA2, ADGRL2, ADHFE1, ADIRF, ADK, ADPRH, AEBP1, AFAP1L2, AGAP1, AGPAT4, AHNAK2, AIDA, AIF1, AIF1L, AIFM1, AKAP12, AKR7A3, AMDHD2, AMH, AMMECR1, ANAPC11, ANAPC2, ANK2, ANKDD1A, ANKEF1, ANKRA2, ANKRD13D, ANKS3, AP1M1, APBA2, APBB3, API5, APOBEC3F, APOL1, ARF4, ARFGAP1, ARHGAP11A, ARHGAP27, ARHGDIA, ARHGEF1, ARHGEF15, ARHGEF17, ARHGEF2, ARIH2, ARL6IP6, ARMC7, ARV1, ASPSCR1, ASRGL1, ATE1, ATG12, ATG16L2, ATG3, ATG9B, ATP1B1, ATP2B4, ATP5IF1, ATP5MC3, ATP6V0A1, AUH, BACC1, BACE1, BAG1, BAIAP2, BAZ2A, BCAM, BCAR3, BCAS3, BCL9L, BDH1, BET1, BEX1, BLTP2, BRCC3, BRPF1, BSPRY, BTBD1, BTN2A2, C11orf52, C1QA, C1QTNF5, C1orf54, C2CD4B, C3orf22, C3orf38, C3orf52, C8orf58, C9orf72, C9orf85, CA9, CACNA2D4, CAGE1, CAMSAP2, CAPN7, CAVIN1, CBX6, CCAR2, CCDC102A, CCDC136, CCDC191, CCDC91, CCL16, CCM2L, CCNQ, CD2AP, CD58, CDC42EP4, CDK18, CDK5RAP3, CDKN1C, CDRT4, CELSR3, CENPA, CENPI, CEP135, CEP164, CEP43, CEP55, CEP95, CERCAM, CERS5, CFI, CGB8, CHAC2, CHD3, CHMP6, CHMP7, CHPF, CHRNA10, CHRNB1, CHST12, CHST14, CHST3, CIC, CIZ1, CKMT1B, CLASP1, CLCC1, CLDN5, CLEC16A, CLEC3B, CLOCK, CMAS, CMTM3, CMTM6, CNBP, CNN3, CNTNAP1, COBL, COIL, COL6A1, COL8A2, COX4I2, COX7B, CPNE1, CREB5, CRLS1, CRMP1, CRNKL1, CRTC1, CRY1, CRYM, CSRP1, CSRP2, CSTPP1, CTDNEP1, CTNNAL1, CTSF, CUEDC1, CX3CL1, CXXC5, CYB561D1, CYBC1, CYCS, CYTH1, DBN1, DBP, DCAF1, DCAF11, DCAF5, DCHS1, DCUN1D1, DCUN1D3, DCXR, DDX3Y, DDX42, DEAF1, DENND3, DENND5A, DEPDC1, DHX58, DHX8, DIAPH2, DIPK1B, DLC1, DLD, DLG3, DLG4, DLL3, DMGDH, DMTN, DMWD, DNAJC18, DNM1, DPYSL3, DPYSL4, DRAM1, DSC2, DSG2, DTD2, DUS1L, DUSP3, DYNLRB1, DYSF, E2F2, E2F8, EAPP, ECT2, EEF1E1, EEF2K, EFEMP1, EFEMP2, EFHC1, EFS, EGFL7, EGLN1, EIF1AX, ELP3, ELP5, EMILIN1, ENO3, ENSA, ENTPD4, EPB41, EPN2, ERCC2, ERICH1, ERN1, ESF1, EVA1B, EVC, EVL, EXOC5, EXOC7, EXTL3, FAAP100, FAIM, FAM199X, FAM222B, FAM78B, FAM89B, FAR2, FBLN1, FBXL2, FBXO34, FBXO7, FDXR, FES, FGA, FGD3, FGFR4, FHIP2B, FHIT, FHL3, FILIP1L, FIZ1, FKRP, FLVCR2, FMO1, FOS, FOXC1, FRAT1, FRAT2, FYN, FZD2, FZD4, GAA, GALNT5, GAS6, GAS7, GCH1, GCLM, GDAP2, GDPD5, GFM1, GFPT1, GGA2, GGA3, GGCT, GHDC, GK, GLI1, GLO1, GMCL1, GNRH1, GOLGA4, GPATCH8, GPBAR1, GPD2, GPR162, GPR20, GPR37L1, GPR68, GPS1, GPSM1, GRB10, GRB2, GSDMA, GTF3C1, GUCA2A, GUCY2C, GYPC, H2AZ2, H2BC11, HBEGF, HCFC1R1, HCK, HDAC7, HECTD1, HENMT1, HES1, HEXD, HEXIM2, HEYL, HGS, HIC1, HIGD1A, HIVEP1, HNRNPR, HOMER3, HOXC13, HPRT1, HPS4, HSD17B14, HSPB2, HTATIP2, HTATSF1, HTRA1, HYCC2, ICAM2, IER3, IER5L, IFFO1, IFI35, IFNLR1, IFRD1, IFRD2, IGDCC4, IGFBP2, IMMP1L, INHBB, INPPL1, INTS3, INTS9, IP6K2, IRAK3, IRF2BP1, ISLR, ISY1, ITSN1, JAM2, JAML, KAT2A, KATNAL1, KATNIP, KAZALD1, KCNK12, KCNN3, KCTD2, KIAA1143, KIF15, KIF16B, KIF2C, KIF4A, KLC4, KLHDC2, KLHDC4, KLHL25, KMT2E, KNL1, KPNA4, KPTN, KRABD3, KRT15, KRT20, LACTB2, LAMB1, LAMB2, LAT, LATS2, LCE1A, LCMT1, LDB1, LDB2, LGALS3, LGALS3BP, LHX6, LIG3, LIPH, LLGL1, LMO2, LPAR6, LRRC32, LRRC34, LRRC45, LRRFIP2, LTB4R, LUC7L, LUC7L3, LYPLAL1, LYRM1, LZTR1, LZTS2, MACROH2A2, MAD2L1, MAGEA4, MAL2, MAN2C1, MAOB, MAP1A, MAP1B, MAP3K12, MAP3K14, MAP7, MAP7D1, MAP7D2, MAPK8IP3, MAPKAPK5, MARVELD1, MC1R, ME1, MED30, MEGF8, METTL22, MFAP4, MGAT1, MGAT4A, MICAL1, MKKS, MLC1, MLLT6, MMADHC, MNS1, MOB4, MPC1, MPDZ, MPRIP, MRPL27, MRPL3, MRPL30, MRPL38, MRPL42, MRPL47, MRPL52, MRPS33, MRPS35, MRPS7, MSX2, MTCH2, MTG1, MTMR9, MXRA5, MYH10, MYO5A, MYO7A, NADK2, NADSYN1, NAGPA, NANOS3, NAP1L5, NARF, NAT14, NAT9, NCDN, NCEH1, NCF4, NCKAP5L, NDUFS1, NEDD1, NEIL2, NEK8, NFE2L1, NHSL3, NKX3-1, NLGN2, NLGN3, NME6, NME9, NMT1, NOP53, NOSTRIN, NOTCH4, NPAS3, NPLOC4, NPTXR, NR1H3, NR2C2AP, NRAS, NREP, NSD3, NSUN3, NT5C, NT5DC3, NTN1, NTNG2, NUBPL, NUDT18, NUP35, NUP85, NXN, NXT1, OAZ2, OBP2A, ODF2L, OGFR, OIP5, OPN3, OR6T1, ORC5, OXCT2, OXNAD1, OXSM, OXSR1, P2RX7, P4HB, PALM, PAQR7, PAWR, PBDC1, PBX2, PCCA, PCDH12, PCDH9, PCGF2, PCNA, PCNP, PCNX1, PCSK5, PDCD10, PDCD4, PDE1A, PDE8B, PDHB, PDIK1L, PDZD8, PEA15, PEX13, PGAM5, PHACTR4, PHC1, PHC3, PHF12, PHLDA3, PHLDB1, PIGK, PIK3CB, PIK3R1, PIP4K2C, PITHD1, PKD1, PKLR, PKP2, PLAC9, PLAGL1, PLCB2, PLEKHA3, PLEKHA4, PLEKHA7, PLEKHB1, PLEKHB2, PLEKHH2, PLEKHO2, PLGRKT, PLPPR2, PLS1, PLXND1, PNRC2, PODN, POGZ, POLR3D, POMT2, PPARA, PPHLN1, PPIAL4A, PPM1F, PPOX, PPP2R2A, PPP2R2B, PPP2R5C, PPP4R2, PPP6R2, PPTC7, PRC1, PRICKLE1, PRKAR2A, PRKCQ, PRMT2IP, PRR13, PRR3, PRXL2B, PRXL2C, PSMA6, PSMC2, PSMC6, PSMD10, PSMD14, PSMD6, PSTK, PTCH1, PTGR1, PTGS2, PTH1R, PTK7, PTN, PTPN6, PTPRM, PUM1, PUSL1, PXK, QTGAL, QTMAN, QTRT1, R3HCC1, RAB11FIP3, RAB29, RAB5A, RAB9A, RABL3, RAD51, RAD51D, RADX, RALA, RAMP2, RANGRF, RARA, RASIP1, RASL12, RBM14, RDH10, RECQL5, REST, RFNG, RGMA, RHBDF2, RHOA, RINT1, RIOK3, RIOX2, RMC1, RNASE10, RNASE4, RNF126, RNF150, RNF166, RNF217, RNF39, RNF43, RNPC3, ROBO4, ROGDI, RPP14, RPS7, RSAD1, RSBN1, RSBN1L, RSRC1, RTN4R, SAMD11, SAP30, SAP30BP, SARS2, SCAPER, SCN7A, SCPEP1, SCRN2, SDCBP2, SDE2, SDHAF3, SDHAF4, SEC22B, SEC23B, SEMA5B, SENP2, SERPINA10, SERPINF1, SETBP1, SFXN3, SGO1, SGPP2, SGSH, SH2D3A, SH2D4A, SH3PXD2B, SH3RF3, SH3TC1, SHANK3, SHC1, SHLD1, SIDT1, SIGLEC10, SIPA1, SIRT7, SKAP2, SLC16A3, SLC17A5, SLC22A17, SLC25A20, SLC25A35, SLC25A37, SLC25A43, SLC26A11, SLC27A1, SLC35A2, SLC35D1, SLC35G4, SLC37A3, SLC38A1, SLC38A5, SLC49A4, SLC4A8, SLC67A1, SLC6A9, SLF2, SLMAP, SLX4, SMARCC1, SMARCD2, SMARCD3, SMC3, SMC4, SMIM29, SMO, SMYD3, SNF8, SNRPA1, SNRPD1, SNX11, SNX33, SNX7, SORBS3, SOST, SOWAHC, SPATA20, SPECC1L, SPEG, SRP54, SRP68, SRRM1, SRSF10, SRXN1, SSBP2, SSPN, SSU72, STAB1, STAG2, STARD3, STAT2, STAT5A, STIL, STK11IP, STK36, STK4, STMN1, STRADA, STRADB, SUCLG2, SUPT4H1, SUPT6H, SUSD3, SUSD4, SWT1, SYT11, TAF12, TAF1C, TAMALIN, TBC1D15, TBC1D9, TBCD, TCAIM, TCF4, TCIRG1, TEPSIN, TEX2, TFB2M, TFPT, TGFB1I1, TGFB3, TGFBR1, THBS3, THOC7, THUMPD3, THY1, TIGD7, TIPRL, TLCD5, TLE6, TLNRD1, TLR5, TMED1, TMEM101, TMEM119, TMEM204, TMEM38A, TMEM50B, TMEM88, TMEM94, TMEM9B, TMF1, TMUB2, TNFAIP2, TNFRSF10D, TNFRSF1A, TNFSF14, TNRC6A, TNS1, TOP2B, TOP3B, TPCN2, TPGS2, TRIB2, TRIM29, TRIM6, TRPC1, TRPV2, TSC22D3, TSG101, TSNARE1, TSNAX, TSPAN18, TSPAN9, TSPYL2, TSSK6, TTC13, TTC39B, TTLL3, TTLL4, TUBB6, TUBG2, TUSC2, TYK2, UBA3, UBAP2L, UBASH3B, UBE2J2, UBE2O, UBE2Z, UBXN8, UEVLD, ULBP3, UNK, UPF3B, UPK1B, UPK3B, UPRT, UQCRB, USP48, UVSSA, VAT1, VBP1, VCF1, VEZF1, VIPAS39, VMAC, VPS13B, VWF, WBP2, WDR19, WDR27, WDR77, WDR81, WDR89, WIPF1, WT1, WTIP, XK, XPNPEP1, XRN2, XYLT2, YTHDF2, YWHAE, ZBTB4, ZBTB46, ZBTB47, ZCCHC17, ZFAND1, ZIC3, ZKSCAN2, ZNF135, ZNF18, ZNF184, ZNF215, ZNF217, ZNF326, ZNF334, ZNF483, ZNF500, ZNF503, ZNF516, ZNF526, ZNF532, ZNF57, ZNF579, ZNF581, ZNF618, ZNF629, ZNF671, ZNF705A, ZNF79, ZNFX1, ZSWIM1

Column: 41467_2026_70657_MOESM10_ESM.xlsx-Figure2-Unnamed_18
Genes (652): ABCC11, ABLIM1, ACER1, ACER3, ACRBP, ACTL7A, ADAM11, ADAMTS2, ADAP2, ADAR, ADGRE1, ADGRG1, AFF2, AGPAT4, AHNAK, AHNAK2, AIF1, AKAP14, AKR1B10, ALKBH5, ALPK2, AMOT, AMOTL1, AMPD3, AMPH, ANGPTL2, ANKH, ANKLE1, ANO9, ANTXR2, AOPEP, APBA2, APOA2, APOA5, APOE, APOL6, ARFGEF2, ARHGAP22, ARHGEF4, ARID1B, ARL10, ARL4C, ARMC2, ASB16, ASPHD2, ASRGL1, ATAT1, ATCAY, ATP6V1G3, AZGP1, BCAT1, BDKRB2, BLVRA, BOLL, BRCC3, BRSK2, BTG4, BTN3A2, C19orf84, C1QA, C1QB, C1QC, C1QTNF2, C20orf173, C20orf203, C3AR1, C8B, C9orf50, CACNA1D, CACNA1F, CACNA1G, CARNMT1, CASP14, CBX4, CCDC13, CCDC198, CCDC81, CCHCR1, CCL4, CCL8, CCNB3, CCNYL1, CCR1, CCR2, CCR4, CCR9, CD109, CD14, CD163, CD274, CD2AP, CD300LG, CD46, CD69, CD72, CD84, CD86, CEACAM19, CEACAM8, CELSR3, CEP72, CERS3, CERT1, CFAP90, CFD, CHD8, CHMP4B, CHPT1, CIB3, CILP, CIMAP1B, CIMIP1, CIMIP5, CKAP4, CLEC11A, CLEC12A, CLEC4C, CLEC4F, CLTRN, CMIP, CMKLR1, CMPK2, CMTM8, CNBD1, COL16A1, COL1A2, COL3A1, COL5A1, COL6A1, COL6A2, COL6A3, COL7A1, CPXM1, CREB3, CREM, CSF1R, CT55, CTSE, CTSL, CXCL17, CYBB, CYP1A2, CYP2B6, CYP3A43, CYP4Z1, DCD, DDX28, DDX60L, DEFB123, DENND2A, DENND3, DGKB, DHRS9, DLX1, DNAH1, DNAH12, DRP2, DTNA, DYM, DYNLRB1, ECHDC3, ECPAS, EFCAB5, EIF3M, ELOVL7, EMB, EML1, EMP1, EMSY, ENPP7, EPB41L5, EPCAM, EPOR, ERBB3, ERG, ERVV-1, ESM1, ETV2, EVPL, EXT1, FAM107B, FAM111B, FAM135B, FAM187B, FAM20C, FANCD2OS, FAS, FBXL13, FBXL18, FCER1G, FERD3L, FERRY3, FFAR4, FGF5, FGFBP1, FHL5, FIGLA, FKBP11, FKBP5, FLG2, FMNL3, FMO1, FMR1, FNDC7, FNDC9, FOXF1, FOXN4, FOXS1, FPR3, FRMD3, FRRS1L, FRS3, FUT2, FZD9, GAB3, GAL3ST3, GALNT10, GAMT, GAPDHS, GAS2, GAS2L1, GBP2, GBP5, GCH1, GDF9, GGT7, GJD2, GM2A, GNA12, GNG4, GNRH2, GNRHR, GPAT4, GPD1, GPNMB, GPR161, GPR31, GPR62, GPSM1, GPX8, GRB7, GRPR, GSN, GSS, H2AC15, H2BC14, H2BC17, HAUS5, HDAC9, HERC5, HERC6, HESX1, HFM1, HK1, HLA-E, HLX, HOXA2, HOXB4, HPSE, HR, HRG, ID3, IFI27L1, IFI35, IFI44L, IFIT1, IFIT3, IFIT5, IFNA17, IFNL2, IFT122, IGFBP1, IGFBP5, IGFBP6, IL10RA, IL17A, IL17RC, IL18BP, IL1RAPL2, IL3, IL33R, IRAG1, IRF7, IRF9, IRGC, ISG15, ISG20, ISL1, ITGA8, ITGAM, ITLN1, JAG1, KANK2, KAZN, KCNH8, KCNJ16, KCNJ8, KCNS2, KDELR3, KHDRBS2, KIF12, KIF26A, KIT, KLC3, KLHL17, KRT38, KRT71, KRT81, KRT82, KRTAP3-1, KRTAP4-12, KRTAP4-2, LAMA2, LAMC1, LATS2, LCT, LDAH, LGALS1, LGALS13, LHFPL2, LILRB5, LIPA, LMX1A, LOXL1, LPA, LRFN5, LRRC17, LRRC55, LRRC75B, LSAMP, LTBP1, LTC4S, LY75, LYPLA1, MAFB, MANSC1, MAOB, MAP1B, MAP3K10, MAP3K6, MAP4K3, MASP1, MBOAT2, MEGF11, MEOX1, METTL21C, MFAP5, MICALL2, MICU1, MMD2, MMP2, MOSPD1, MRGPRF, MS4A14, MS4A6A, MS4A7, MTA3, MTCL1, MTMR14, MUC1, MUTYH, MX2, MYLK3, MYO10, MYOZ3, MZF1, NAV3, NBAS, NCK2, NDEL1, NDP, NDST1, NEK8, NEU1, NEXN, NFATC1, NFATC4, NPAS2, NPC1, NREP, NT5C1A, NTSR2, NUTM1, OAS2, OASL, OCRL, ODF1, OR10D3, OR10H3, OR10J1, OR3A1, OR5I1, OR5V1, OR7C1, OSBPL1A, P3H1, PABIR2, PACRG, PADI1, PANX2, PARD6B, PARM1, PARP12, PARP9, PARS2, PARVG, PATZ1, PAX8, PCDH17, PCOLCE, PDE1A, PDGFRL, PDZD8, PDZD9, PGRMC1, PHYHIPL, PI3, PIAS2, PIK3AP1, PIK3C3, PIK3R5, PILRA, PITPNA, PLA2G4D, PLA2G6, PLAG1, PLCXD1, PLEK, PLPPR4, POC5, PODXL, POFUT2, POFUT4, POLD3, POM121L2, POU6F1, PPP1R2C, PPP4R1, PRCP, PRDM11, PRKAR1B, PRKAR2B, PRKCH, PRMT2, PRMT3, PRODH2, PROK1, PRR22, PRRX1, PSAP, PSG11, PSG7, PTGFR, PTGIR, PTGS1, PTPN5, PTPRM, PXDN, PXMP4, QPRT, RAB31, RABAC1, RALBP1, RBFOX2, RBM41, RELL2, RGL1, RGS6, RHO, RHOXF1, RIC8B, RIMS3, RIPOR3, RLN1, RNF113A, RNF121, RNF128, RNF213, RNF214, RNF39, RNF44, RNF5, RPS27A, RRAS, RSAD2, RSPH14, RTL9, RTP5, RUNX1T1, RXFP3, S100A16, SAMD10, SAMD9L, SCAMP5, SCNN1G, SCO2, SDR16C5, SEC61A2, SERPINB8, SERPINI1, SFMBT2, SGK1, SGSM3, SH3BP5, SH3KBP1, SH3PXD2B, SHANK3, SHBG, SIGLEC10, SIGLEC16, SLAMF8, SLC13A3, SLC13A4, SLC15A3, SLC16A11, SLC16A9, SLC18A1, SLC19A2, SLC19A3, SLC1A1, SLC1A7, SLC25A41, SLC25A44, SLC28A1, SLC31A1, SLC31A2, SLC37A4, SLC4A10, SLC5A5, SLC7A3, SMCP, SMYD1, SNX24, SOBP, SORCS2, SOX3, SP110, SPATA31H1, SPATS1, SPATS2, SPINK5, SPIRE2, SPX, SRP9, SSR1, SSX2B, ST3GAL4, ST3GAL5, STAG2, STAG3, STARD9, STAT1, STAT2, STK10, STK26, STOM, STPG3, STT3B, SUB1, SUSD5, SYPL2, SYT15, SYT3, TAAR1, TAAR5, TAC1, TACR2, TACR3, TAS2R38, TAS2R45, TASL, TBX18, TCIRG1, TECPR2, TECRL, TEK, TEX36, TFF1, TFF2, THBS2, THSD7A, TIE1, TIGD4, TIGIT, TIMM23, TLL1, TM9SF4, TMEM106A, TMEM123, TMEM179, TMEM198, TMEM45A, TMEM63C, TMF1, TMPRSS4, TMSB15B, TNC, TNFSF13B, TNFSF14, TOX3, TP53I3, TPM3, TPP1, TRAM2, TRH, TRHR, TRIM13, TRIM21, TRIM25, TRIM36, TRIM69, TRPC4AP, TRPC6, TRPS1, TSPAN6, TUBB6, TWIST2, TXNL1, TYROBP, UBE2G2, UBL4B, UCMA, UPP1, USF2, USP18, USP28, VAMP5, VASH1, VTCN1, WARS1, WDR7, WFDC10B, WNT8A, WWC2, XG, XPNPEP2, ZBTB46, ZBTB9, ZCCHC2, ZDHHC14, ZIC4, ZNF256, ZNF334, ZNF385D, ZNF408, ZNF469, ZNF490, ZNF521, ZNF620, ZNF626, ZNF93, ZNRF3
